Source: Rummagene, which extracts columns of genes from supplementary tables. Genes are given as human symbols even where the study used another organism, and not in the table's order.

Genes (365): PTPRN EPHA4 CHODL TEX15 SVIL TMEM106B HDAC9 SMIM3 NFE2 ENO1 SLC40A1 MAP1A DDIT4 GFPT2 PIM1 TEF ADORA1 HYOU1 ALPL MXRA7 RND1 NEXN MT1B PYGB NLGN2 CHI3L1 KCNK3 SORBS1 SLFN13 IL18BP MAFB MT1G HILPDA PARD3B CBX7 SERPINH1 CXCL6 PDZRN4 ZNF704 PLEKHH2 CHRDL1 DTNA FGF7 HBEGF ASS1 FKBP11 EPS8L2 TXNRD1 PTPN14 PTGFR AKT3 SNCAIP ECE2 LMCD1 SGMS2 USP25 SLFN11 PTP4A3 CTHRC1 TSPAN2 IER2 SERPINE2 IL17RA CD109 RASSF2 GPR161 MFAP5 HCAR2 DIO2 PLEKHA6 ENTREP1 RNF122 FES NIPAL3 HSPA5 TRIM2 DNAJC21 DUSP6 NOD1 SESN1 C19orf38 PIM3 MAMDC2 ASAP2 SCN4B CMYA5 UPP1 SNX25 PDGFC TMEM252 EIF4E3 SLC25A23 FHL1 ADAM8 FOS HAND2 HPR RANBP1 HIC1 JUNB RFLNB RAB23 SLC16A10 FILIP1 TLNRD1 TTYH3 ZSWIM4 SESN2 NXPH3 ATP2B4 DBT LMOD1 KDM6B HOXA11 SLC7A4 TRIB1 RGS14 THEMIS2 MT1F KLF15 MMP17 CNN2 ITGA1 SPECC1 SCRN1 LIPG CRELD2 ACHE PLAU PNKD LIMK1 RIPOR2 LIMD2 NGFR RAB11FIP2 OXTR PTX3 MDFI ADAMTS14 KIF26B MT1E CAMK2G PITPNC1 PRKAG2 PRKAB2 DEPTOR TFPI2 MT3 FOSB COL27A1 DIO3 EEF2K LIFR UNC13D KCNN4 TPBGL HP KIFC3 PDGFD RELT EVC TC2N VEGFA CXCL5 ANGPTL7 SOX4 MMP2 SGMS1 NIBAN1 GADD45A ASPN CERS6 TRAFD1 MT1A TMEM132A JCAD CAVIN2 ATRNL1 TNFRSF1B SOCS3 CXCR1 SLC8A1 TNFAIP3 CHST11 ZC3H12A RDH10 JPT1 KCNG1 GREM1 PYCR1 KCTD11 CTDSPL PER3 GPR84 ANGPT1 DOK3 CXCR2 NFKBIZ WIPF3 CD93 PHACTR2 CASTOR2 OSBPL1A DGAT2 CLCF1 HDAC7 IL15RA EFHD2 TNFAIP6 CPED1 PLCL1 OPHN1 HPGDS MMP25 ANGPTL4 ALDH7A1 CSF3R DOCK11 CITED2 KANK2 UAP1 ID2 HCAR3 SLC17A9 CCDC6 MYO1D RARRES2 B4GALT1 APOBR MEX3A MYO1G OLFML3 CRISPLD2 JAZF1 EIF4EBP1 SELE NAMPT EHBP1 BHLHE40 TCIRG1 PRSS23 SDF2L1 TGM2 IL4R TGIF1 TSPAN18 CCPG1 ANKLE2 S100A9 SYNM P2RY14 GUCY1A2 CXCL3 DUSP1 BDKRB1 THBS2 CXCL1 CCN4 COL4A6 CFB ANKRD33B MLKL ALDH1A3 STMN3 P2RY2 SELL PROK2 PLIN2 TWIST2 FAM20C SLIT2 SSPN EGR1 ARID5A BGN SLC7A5 CCL11 NR4A1 CYP27B1 SEMA4B RCC1 TSPAN5 MT1H PLPP4 MT1HL1 NECTIN2 MANF IL1RN PTN MIDN SCN7A COL4A5 TMEM200A PHKB ECM2 IL11 GK ARHGEF26 GPC4 PLCE1 MSC EPS8 NPTX2 SLC16A3 ITPKC ZEB1 SLC39A8 RHBDF2 KCNMA1 CALR MARCKSL1 TRAF4 SBNO2 TSPAN8 HK3 TAC3 RBP1 IL1B RRBP1 GRAMD1A MYO1F SDC1 TPI1 HDHD5 PTPRR PTGS2 ADM JMJD6 JAK3 RCN3 LIF IL7R HIF1A KLHL4 ATP8A1 SH3BGRL HIF3A CXCL2 ADAMTS9 PTPRB GYS1 GADD45B RAI2 SMAD7 COXFA4L2 LXN SLC25A22 MAFF KCNH2 NCAM1 ENC1 ARHGAP6 CCL7 CAV1 CSRNP1 TIMP1 GJC1 RBFOX3 SESTD1 NKD1 NRXN3 SYNPO2 TLR3 CHRDL2 PGM5
Column: 12916_2016_632_MOESM15_ESM.xlsx-Additional_data_15-Unnamed_3

Genes (368): OPHN1 EPS8L2 NIPAL3 ASPN TSPAN2 EFHD2 WIPF3 MYO1F LIPG CITED2 SERPINH1 TLNRD1 TGM2 GRAMD1A PTPN14 EPS8 ECE2 SLC17A9 EVC ADAMTS14 SDF2L1 SLIT2 BTBD8 ARHGAP6 RGS14 COL4A6 MLKL DGAT2 PRKAG2 MT1B OXTR CXCL5 SEMA4B SNCAIP APOBR IL7R ENTREP1 EHBP1 COL27A1 EIF4EBP1 HDHD5 MFAP5 STMN3 MMP25 KLF15 MAMDC2 HYOU1 TPBGL HIF3A NRXN3 TPI1 FOS TTYH3 CCL11 HOXA11 TNFAIP6 LMOD1 MT1H MXRA7 HDAC7 MICOS10-NBL1 SLFN11 CFB MAP1A FHL1 PTPRR CXCL3 GJC1 KCTD11 KCNH2 MYO1G CD93 HILPDA DEPTOR TMEM106B IL1B PRSS23 PYGB KCNN4 IL18BP KCNG1 TLR3 HPGDS ALPL COL4A5 IL17RA BHLHE40 SGMS1 NKD1 SSPN CTDSPL THBS2 CHRDL1 NLGN2 KIFC3 SLFN13 ARID5A GFPT2 KANK2 ITGA1 SCN4B IL1RN NIBAN1 PYCR1 PTP4A3 ATP8A1 SPECC1 KIF26B TMEM200A CMYA5 BGN GREM1 SLC16A10 LIF RIPOR2 CCPG1 ARHGEF26 MIDN MT1G SESN1 FKBP11 SELE OSBPL1A SVIL LIFR GYS1 TNFAIP3 MARCKSL1 SMIM3 PTX3 RRBP1 EEF2K SCN7A SERPINE2 SCRN1 TRAFD1 ADORA1 PLPP4 PIM1 MYO1D DTNA CAMK2G NR4A1 ZNF704 CALR SOX4 SESN2 SDC1 CAV1 SESTD1 TEX15 SLC7A5 DIO3 CHODL ALDH7A1 ASS1 PRKAB2 SLC25A22 CHST11 NFE2 CCL7 TIMP1 ZEB1 TGIF1 JMJD6 KCNK3 DUSP6 TSPAN5 TXNRD1 KCNMA1 NEXN RDH10 PLAU PIM3 SBNO2 TWIST2 DDIT4 SELL PTN PROK2 HPR RND1 CXCR1 CNN2 SYNPO2 PTGFR SLC25A23 SORBS1 CBX7 NFKBIZ NOD1 PLIN2 RBFOX3 FGF7 ID2 PNKD PLCL1 SNX25 DOK3 FAM20C SLC40A1 MT1HL1 UPP1 GPC4 CHRDL2 ATP2B4 SLC8A1 PDZRN4 RASSF2 TSPAN18 HDAC9 TMEM252 VEGFA HP ALDH1A3 BDKRB1 SYNM SLC16A3 OLFML3 PARD3B CXCR2 SH3BGRL MSC CCN4 TEF SOCS3 PLEKHH2 KDM6B ATRNL1 TRIM2 ASAP2 ANGPTL4 JUNB ADAMTS9 NXPH3 RARRES2 COXFA4L2 ADM MEX3A CXCL6 IL11 KLHL4 TC2N DIO2 P2RY14 TNFRSF1B IL4R ZSWIM4 MANF LIMD2 ADAM8 NGFR IER2 TAC3 DUSP1 MAFB EPHA4 EGR1 RAB11FIP2 TMEM132A NAMPT HCAR2 CTHRC1 MT3 SLC39A8 PHACTR2 DBT ZC3H12A RCN3 HBEGF MT1E RELT UNC13D RANBP1 NCAM1 GPR84 JCAD TSPAN8 SMAD7 CAVIN2 CCDC6 ANGPTL7 P2RY2 ANKLE2 HIC1 TRAF4 CERS6 MT1F B4GALT1 SLC7A4 NBL1 CPED1 ACHE PDGFD HIF1A HCAR3 PTGS2 PDGFC RFLNB CHI3L1 GADD45A AKT3 DNAJC21 TCIRG1 LIMK1 PER3 TFPI2 GADD45B PITPNC1 TRIB1 DOCK11 CRISPLD2 NECTIN2 JAK3 RNF122 ANGPT1 THEMIS2 SGMS2 PTPRN LXN RAI2 CXCL2 RHBDF2 JPT1 FES HAND2 RAB23 HK3 GK RBP1 CXCL1 EIF4E3 CSRNP1 IL15RA PLEKHA6 CD109 CASTOR2 NPTX2 ECM2 JAZF1 ANKRD33B MAFF PTPRB GUCY1A2 PLCE1 FOSB CYP27B1 MMP17 PHKB ENO1 MMP2 RCC1 FILIP1 CLCF1 MDFI S100A9 LMCD1 ENC1 HSPA5 MT1A PGM5 GPR161 USP25 ITPKC C19orf38 UAP1 CRELD2 CSF3R
Column: 12916_2016_632_MOESM15_ESM.xlsx-Additional_data_15-Unnamed_4

Genes (337): RANBP9 AIM2 SREBF2 BMP2 CNKSR1 ABCB4 WNT7A TFPI UBE2L3 SFTPA1 MUS81 HOXC6 HSP90AA1 PDCD10 SERPINH1 FANCG DYNLL1 IFNA7 C1QTNF9 RPS6KA5 CDK4 DRD1 MAGEA11 IL17RA REN IMMT TGM2 MAP3K1 FZD4 PPM1B DUSP9 WWOX PIAS1 UBASH3B MYCBP2 IL7 IGFBP2 MSX2 DUSP7 NEUROG1 PLCL1 IL1RAP RHOH SUZ12 CDKN3 RCAN1 CLEC11A VWC2 CAMK2A VTN HGF ATE1 IFNK IL6R ERLIN2 LTB4R2 ID2 TNFRSF18 PLA2G2A FKBP5 DACH1 SPSB1 AHR ARR3 PNPT1 NRL TNFRSF11A DKK1 PDGFB IL17F EIF2S1 CXCL16 FAU ZNF675 CLEC7A IL17A MARCKSL1 GTPBP4 JAK2 VAV1 IRF9 ATP2B4 S100P LHX1 TRIM24 MEF2C PEBP1 LAIR1 TRIP6 STAT4 TREM1 MZB1 KLK5 MADD MASP2 ELOVL5 WNT5A GNRH2 IFNA21 ORC2 RELB RAB8B RHOA LRP1 NR2F2 FZD9 ARHGEF1 RPS6KA4 ULK1 NKX3-2 DDX20 PRPF6 RUVBL2 KDR SIGLEC7 FGF2 TNFSF9 CKS1B NR0B1 PEG3 PMCH EDN1 EGF ITGB6 ATR LATS1 EZH2 CXCL5 GNRH1 CDC25B CYBA NET1 WWP1 HRH1 IFNA5 HDAC4 TGFB1 AGTRAP GDF2 TMPRSS4 BCL11B TBX5 MRTFA RELA GRB7 TRH RNF216 ZEB1 BMP6 EGFR XBP1 GZMA ZNF274 ADAMTS1 TRAPPC9 ITCH IL10RA KSR2 NEDD9 THAP12 IFNA14 IFNA8 WEE1 MAPK14 FZD1 EBF2 UCHL5 TOP1 RNF4 NR3C2 TAB2 SCAP IL20 CREB1 PPARA NUMBL IFNW1 GPR34 GP9 EDNRA ANXA4 EDAR CIP2A ADCYAP1R1 CYP2B6 GATA6 FBXW5 IFNA10 PDGFC CAMK2N1 NCOR2 LY9 CUL1 SUB1 RAD18 NCR2 DOK2 PRKAA2 KLRB1 NEU4 ATG16L1 POLK SMURF1 IFNA16 MYOC RAC3 TAF1 ST8SIA1 LAMTOR3 TRA2B MYOCD GNMT MIB2 DCTN1 NRG4 FSCN1 MED28 FLII PIDD1 JUNB NCOA1 IFNL4 IPMK YAP1 GRM7 NFKBIA NR5A1 TEAD1 LTBR ACTL6A IL23A TGFB3 SRF TIMP1 NLRP12 RBX1 CRLF1 TIPRL IFNA17 F2R HNF1A CLC IL11RA NMUR1 SERPINB8 MCF2L IL5RA AMOTL1 XRCC6 PPP2R5C HNF4A ZBTB20 CR1L FBXO31 LRRFIP1 EP300 NAB2 IFNA6 DSP PLAUR SEMA7A PDE10A TMOD1 SOCS6 PKIA PIK3R1 BMPER GRM2 IL12A PRKCD F7 STK11 ISL1 DMD ANXA5 F2RL2 RTKN TNF OSCAR PELI2 SRA1 CYP51A1 PROC NMUR2 IL17B IL1B SIGMAR1 ARL2 APOC1 LAMTOR2 CCL4 NMB EID1 FOXF1 F2 PPP1CA SPINT1 TAC1 SLIRP MCF2 DSG1 ARHGEF7 DAAM1 IFNA4 TRAF7 TRIM69 PRKACB EFNB3 SPDEF MTPN USP21 CAMK4 PDK4 DNAJB4 TRAFD1 AMOT CCM2 SORBS3 NCOR1 ULBP1 KLKB1 IKBKB IL17RB CAPN1 AEBP1 CAMLG POLH DLEU7 UBE2I TGFA ECT2 FCER2 EIF2AK2 MEF2D ACSL5 EPHB1 MGMT
Column: 12916_2016_632_MOESM14_ESM.xls-Additional_data_14-Additional_data_14_Z-scores_derived_from_Causal_Network_analysis_by_IPA

Paper: PMC4904357
